Gene lists read by software from the paper's tables and supplementary files (Rummagene). Names were converted to human gene symbols, whatever the organism studied; row order is not kept.

Genes (522): NBN MDM4 KEAP1 ACVR1 CDK4 GATA3 SPOP PIK3CB ERBB3 ESR1 BRD4 BRAF ERCC3 TOP2A NAB2 H3C14 CSF3R CEBPA CSF1R SOX17 HLA-B TSC2 RAD51B ZRSR2 VTCN1 JAK2 SMARCA4 CD79A DNMT3A IDH2 PDGFRA MYC KDM5A AURKA DNAJB1 CD276 NPM1 EZH2 TBX3 DAXX MALT1 CCND3 RARA CTCF EGFL7 NTRK3 TCF7L2 PRKAR1A INPP4A INPP4B CUL3 FAT1 IGF1R VEGFA MAP3K14 MLLT3 TSHR PTPN11 CHEK1 MAPK1 HNRNPK BBC3 FBXW7 ZNF703 KEL SUFU MAPK3 IL10 HSP90AA1 KMT2B NOTCH1 ANKRD26 LYN RAF1 H3C7 LATS2 PAX3 CASP8 NCOR1 IDH1 GLI1 H2BC5 PRKCI H3C4 PIK3R2 IRS2 PPM1D PHF6 H3-5 CBFB MAP3K13 PIK3CD PMS1 HLA-C GNAS RPS6KB2 POLD1 BRIP1 RIT1 BCR ETV6 FOXP1 FLI1 NKX3-1 PREX2 HGF EPCAM NRG1 DDR2 HNF1A H3-3A SMARCD1 FLT3 MEF2B PRKDC TP63 MUTYH FGF14 STK11 MRE11 IFNGR1 ELOC ADGRA2 H3C1 PDGFRB TSC1 POLE NFE2L2 XPO1 IKZF1 WT1 RPS6KB1 STAT3 IRS1 PIK3R1 ROS1 SMAD3 NOTCH2 RB1 ETV4 PIK3R3 SOCS1 RASA1 ETS1 ARID5B AXIN2 PDK1 ARID1B ASXL2 PNRC1 STK40 PTPRD PBRM1 COP1 TCF3 CYLD FLCN LATS1 CD79B EPHB1 FGFR1 FH PRKN FGF1 BCL10 PTPRT ZFHX3 EIF4A2 FLT4 ERG NEGR1 CDKN2B AXL GID4 ABL1 AMER1 MDM2 LRP1B MSH6 CHEK2 PTCH1 TERT RAD51D ACVR1B H3-4 CUX1 PAK5 SF3B1 ERCC2 EPHA5 CARD11 PDCD1 MITF PIK3CG CTLA4 SPEN BMPR1A FANCF PPARG CENPA SMAD2 MAP2K4 EGFR KLHL6 H3C15 XRCC2 ICOSLG ARFRP1 H3C3 GRIN2A CDK8 H1-2 RHEB FGFR4 KRAS RAD52 RANBP2 H3C8 AXIN1 SLIT2 KDM6A BTG1 TENT5C TAF1 STAG2 ATR SOX9 KDR ZBTB7A DNMT1 B2M EPHA7 FUBP1 GEN1 PRSS8 PIK3C2G FGF19 APC FYN EIF4E PLK2 H3C2 MCL1 CDH1 SHQ1 KMT2D ETV5 TET2 GATA4 MSH2 EP300 SMC3 PGR MYCN CSNK1A1 ETV1 TP53 KLF4 NSD1 TNFAIP3 FANCA CDKN1A IRF2 H3C10 ABL2 BIRC3 NTRK2 GNAQ PDPK1 MDC1 TOP1 KIF5B H3C12 EPHA3 MSH3 GSK3B JUN TMEM127 CDKN2A PLCG2 SLX4 CBL BARD1 NOTCH4 FOXO1 BCORL1 JAK1 PHOX2B NFKBIA CREBBP TRAF7 KMT2C IGF2 SDHD NOTCH3 PAX7 YAP1 SRSF2 PIM1 MST1 BCL2L11 DOT1L PPP2R2A PAX8 RAD54L PPP2R1A GATA2 SRC TET1 SETBP1 SDHC BRCA2 JAK3 SDHB ASXL1 HSD3B1 FLT1 AKT3 CALR H3C11 STAT5A CDC73 LZTR1 MAP2K1 CCND2 ABRAXAS1 RYBP H3C6 INHBA EWSR1 FANCL PIK3CA FANCC TMPRSS2 MET GATA1 STAT5B ATM SUZ12 CHD2 BCL2L1 DDX41 MST1R TGFBR1 NF1 FGFR2 BCL2 FANCI AKT1 MYOD1 GPS2 SOX2 CCNE1 FANCG FGF7 VHL MGA H3-3B RICTOR EED SDHAF2 MAX IRF4 CD74 MYD88 CHD4 MAGI2 TFRC IL7R SPTA1 ALK SYK MYB FANCD2 DHX15 BTK FOXA1 CXCR4 PIK3C3 MPL YES1 SMC1A ERCC5 STAG1 MAP2K2 INSR PMS2 CRKL EML4 EMSY E2F3 DICER1 FGF4 NUTM1 ERRFI1 PPP6C TNFRSF14 NKX2-1 FGF8 TFE3 GRM3 PAK1 ARID1A RPTOR QKI BRCA1 SETD2 CIC MTOR SH2D1A TGFBR2 GNA11 ARAF HRAS FGF5 ARID2 ALOX12B NF2 TRAF2 FGF23 SOX10 RAD51C AURKB CTNNB1 BCOR RHOA DIS3 U2AF1 GABRA6 FGF10 FGF9 CD274 FRS2 FGF2 PAK3 RPS6KA4 MEN1 RAB35 RECQL4 RET ATRX SH2B3 LMO1 NTRK1 INHA RAD21 RAC1 AR CDKN2C FGF3 ZBTB2 ANKRD11 SMARCB1 KAT6A SDHA RAD50 KMT2A HLA-A ZNF217 STAT4 CDKN1B BAP1 RUNX1 IGF1 SMAD4 PAX5 NUP93 KIT PARP1 PTEN ERCC4 BLM BCL2L2 ERBB2 NCOA3 RNF43 FOXL2 SNCAIP CTNNA1 RUNX1T1 XIAP MLH1 CDK12 MED12 GREM1 GATA6 REL CRLF2 PIK3C2B EIF1AX CCN6 MYCL LAMP1 RAD51 PMAIP1 PRDM1 BCL6 PALB2 FAS HOXB13 SMO CCND1 FGFR3 DCUN1D1 KDM5C ERCC1 MAP3K4 MAP3K1 PTPRS FANCE DNMT3B PDCD1LG2 FGF6 ID3 NRAS RBM10 GNA13 H3C13 IKBKE CDK6 AKT2 ERBB4
Column: Table1.xlsx-Table_S1-Supplementary_Table_S1_Fusion_driver_genes_targeted_by_tissue_and_ctDNA_comprehensive_genomic_profiling_CGP_assays

Genes (11): CD74 ALK EZR DYNC1I1 KIF5B DNAJC1 GRID1 EML4 SDC4 CCDC6 TACC2
Column: Table1.xlsx-Table_S2-Unnamed_7

Paper: PMC11540554
